Paper: PMC9677957
Source: Rummagene, which extracts columns of genes from supplementary tables. Genes are given as human symbols even where the study used another organism, and not in the table's order.

Column: fbioe-10-953887.nxml--Antigen_name
Caption: Acid (DNA/RNA) sequencing, Reverse Transcriptase Polymerase Chain Reaction (RT PCR) and Western blotting techniques. **Table 1**  Table of identified antigens in Ovarian cancer. These antigens are either mutated or overexpressed in the various types of the ovarian carcinomas and can serve as potential targets for immunotherapy against ovarian cancer cells. The blank spaces indicate that the significance and precise role of the genes in OC is not known and yet to be determinedABCB1 (MDR1)AKAP3AKAP4BAGEBIRC5BORISBRCA 1BRCA 2CA125/MUC16CEACAM21CT-45EPCAMFOLR1GAGE-1/2Her2/neuHORMAD1HSP70-2KIF2ALAGE-1MAGE-A1MAGE-A3MAGE -A4MAGE-A10MAGE-C1MUC1NY-ESO-1OY-TES-1p53PIWIL1PIWIL2PIWIL3PIWIL4POTEsPLU-1/JARID1B/KDM5BPRAMERRBP1SPAG9Sp17SSX-1SSX-2SSX-4TPBGTRAG3WT1
Genes (23): ACRBP AKAP3 AKAP4 BAGE BIRC5 CEACAM21 CSAG2 CTAG2 CTCFL EPCAM FOLR1 HORMAD1 KIF2A MUC1 PIWIL1 PIWIL2 PIWIL3 PIWIL4 PRAME RRBP1 SPAG9 TPBG WT1
